Paper: PMC9538104
Gene lists read by software from the paper's tables and supplementary files (Rummagene). Names were converted to human gene symbols, whatever the organism studied; row order is not kept.

Column: JMV-9999-0-s003.docx-1-CENPK
Genes (21): ZNF528 ICAM3 RMI2 WNT3 HLA-DQB2 TRIM23 TOMM7 NAPSA KCNC3 ICAM5 OAS1 PPWD1 SNX31 PLEKHM1 LRRC37A IFNAR2 TYK2 IL10RB NUTM2B HLA-DQB1 ARL17A

Column: JMV-9999-0-s003.docx-3-NAPSB
Genes (22): IL10RB WNT3 ZNF778 OAS1 KANSL1 CYP4B1 IFNAR2 ICAM3 ARL17A ARL17B NXPE3 SCAMP5 NAPSA NSF CCHCR1 LRRC37A SLC22A31 LRRC37A2 PLEKHM1 KCNC3 TYK2 OAS3

Column: JMV-9999-0-s003.docx-4-Gene
Genes (66): PPWD1 CRHR1 HSD17B14 PLEKHM1 SNX31 TCF19 KCNC3 PLEKHA4 KANSL1 IFNAR2 HLA-DQA1 TRIM23 HLA-DQB2 ARL17A SFTPD OAS1 BMP1 MAMSTR IL10RB OAS2 ICAM3 HLA-DPA1 MUC1 CCHCR1 FUT2 CEP97 SPPL2C ZGLP1 CLK2 ATP5PO ELF5 HLA-DQB1 WNT3 NUTM2B ZNF528 RAB2A ZNF778 TOMM7 NAPSA SHLD3 ABO ARHGAP27 RMI2 CENPK NXPE3 ARL17B MAPT LRRC37A2 AVEN SLC22A31 SCAMP5 ICAM5 TULP2 OAS3 SENP7 TYK2 ADAMTS6 CYP4B1 RASIP1 LRRC37A NOTCH4 NTN5 MUC5B MED24 SELE NSF

Column: JMV-9999-0-s002.xlsx-Supplementary_Table_S7-Unnamed_1
Genes (16): IFNAR2 CLK2 NTN5 RASIP1 CEP97 HLA-DPA1 SENP7 CCHCR1 MAMSTR TULP2 FUT2 MED24 PLEKHA4 NXPE3 OAS1 HSD17B14

Column: JMV-9999-0-s004.xlsx-Supplementary_Table_S2-Unnamed_1
Genes (39): KANSL1 OAS1 NOTCH4 ELF5 ARL17A WNT3 KCNC3 CENPK PPWD1 HLA-DQA1 PLEKHM1 IFNAR2 CCHCR1 LRRC37A TYK2 NUTM2B SHLD3 MUC1 IL10RB OAS3 NAPSA ARHGAP27 HLA-DQB1 SELE NSF RMI2 RASIP1 ICAM3 MUC5B TRIM23 ZGLP1 SLC22A31 SNX31 TOMM7 ADAMTS6 HLA-DQB2 ZNF528 ICAM5 CRHR1

Column: JMV-9999-0.nxml--Gene; JMV-9999-0-s001.xlsx-Supplementary_Table_S4-Unnamed_1
Genes (37): NSF ATP5PO MUC5B SLC22A31 SFTPD PLEKHM1 BMP1 ABO SPPL2C KANSL1 KCNC3 IL10RB ARHGAP27 CRHR1 MAPT TYK2 WNT3 AVEN MUC1 IFNAR2 ELF5 TCF19 SCAMP5 ZNF778 LRRC37A RAB2A CCHCR1 LRRC37A2 NAPSA OAS2 OAS3 CYP4B1 ARL17A ICAM3 NXPE3 ARL17B OAS1
